Paper: PMC7075462
Gene lists read by software from the paper's tables and supplementary files (Rummagene). Names were converted to human gene symbols, whatever the organism studied; row order is not kept.

Column: v1.xml-Table_2-Protein_symbol
Genes (10): CD81, EEF1A1, CD63, ENO1, HSP90AA1, ACTB, CD9, HSPA8, GAPDH, ANXA2
